Source: Rummagene, which extracts columns of genes from supplementary tables. Genes are given as human symbols even where the study used another organism, and not in the table's order.

Genes (17): ALDH6A1, AOC3, CTHRC1, DNAJC8, F2RL1, FBXL5, FYN, GAD1, HNMT, LASP1, LIFR, NR1D2, PRKAB2, PTPRF, SH3BP4, SOCS6, TAOK3
Column: 41392_2020_136_MOESM7_ESM.xlsx-hsa-miR-509-3p-Unnamed_3
Caption: such as axonal guidance signaling, STAT3 pathway and Wnt/Ca+ pathway (Fig. 3, Supplementary Table **6**)  Table S6

Genes (19): CBX5, CHAC1, CLDN1, CTH, DRAM1, DUSP9, ELOVL6, FGF2, IL7R, NMNAT2, NUDT11, PRKAB2, RNF41, SOCS6, SPTLC3, TLR4, TSPAN5, WNT5A, XDH
Column: 41392_2020_136_MOESM7_ESM.xlsx-hsa-miR-503-5p-Unnamed_3
Caption: such as axonal guidance signaling, STAT3 pathway and Wnt/Ca+ pathway (Fig. 3, Supplementary Table **6**)  Table S6

Genes (6): DUSP6, EPHA3, MYO5A, NFATC2, SOX2, TIMP3
Column: 41392_2020_136_MOESM7_ESM.xlsx-hsa-miR-450a-5p-Unnamed_3
Caption: such as axonal guidance signaling, STAT3 pathway and Wnt/Ca+ pathway (Fig. 3, Supplementary Table **6**)  Table S6

Genes (20): AOC3, CBX5, CDH1, COL13A1, DUSP8, ELOVL6, EPHA4, GDPD1, GJC1, HSPA5, IL6ST, IL7R, NANP, NR2F2, PRKAB2, PTPRC, SH3BP4, SOCS6, TSPAN5, WASF2
Column: 41392_2020_136_MOESM7_ESM.xlsx-hsa-miR-362-3p-Unnamed_3
Caption: such as axonal guidance signaling, STAT3 pathway and Wnt/Ca+ pathway (Fig. 3, Supplementary Table **6**)  Table S6

Genes (17): ABLIM3, ACAD8, CASP1, DUSP5, ELOVL6, FGF1, IFIT2, MAPK13, MED10, NMNAT2, PINK1, PRKAB2, RAB11FIP2, RPL31, TNIP1, TSPAN5, WNT5A
Column: 41392_2020_136_MOESM7_ESM.xlsx-hsa-miR-188-3p-Unnamed_3
Caption: such as axonal guidance signaling, STAT3 pathway and Wnt/Ca+ pathway (Fig. 3, Supplementary Table **6**)  Table S6

Genes (31): AOX1, AP1S3, CBX5, CDH1, CTHRC1, DUSP8, ELOVL6, ERRFI1, FLNB, FRMD6, GAD1, GCH1, GNG12, HRH1, IFIT2, KLF5, LIFR, MGST1, MMP1, MPDZ, NANP, NEK7, PDGFC, PLEKHA2, PLK2, SDC2, SMURF2, SRGN, STAT4, TXK, WASF2
Column: 41392_2020_136_MOESM7_ESM.xlsx-hsa-miR-9-5p-Unnamed_3
Caption: such as axonal guidance signaling, STAT3 pathway and Wnt/Ca+ pathway (Fig. 3, Supplementary Table **6**)  Table S6

Genes (261): ABCF1, ABHD14B, ACO2, AGL, AHSA1, AK2, AMPD2, ARPC3, ASCC1, ASH2L, ATP1A1, ATP2A2, ATP5F1C, ATP6V1E1, AUTS2, BAIAP2L1, C19orf53, CALU, CAPN2, CARMIL1, CD44, CDC42EP1, CDC5L, CDK9, CEP85, CHCHD1, CHD4, CHD7, CIRBP, CLIC1, CNOT12, COPB1, COX6B1, CPT1A, CRTAP, CRTC2, CSE1L, CTPS1, CTSA, CUL1, CUL7, DAP3, DAXX, DDOST, DECR2, DHX29, DHX57, DLD, DNAJC9, DNM2, DPF1, DROSHA, DUSP11, DVL2, EEF1A2, EIF3M, EIF6, ERP44, ESS2, EZR, FARSA, FBXW8, FOXRED1, FPGS, FTSJ1, G6PD, GATA6, GCN1, GMDS, GNB1L, GNL3L, GPX1, GRB2, GRSF1, GTPBP10, GUCD1, H1-2, H2BC17, HERC2, HEXB, HK2, HMGA1, HSP90B1, HSPB8, HSPE1, IBA57, IDH2, IPO7, KANK1, KANK2, KEAP1, KIF4A, KPNA3, LAMB3, LANCL1, LARP7, LASP1, LPCAT2, LRCH3, LRCH4, LSM14A, LSM4, LTV1, MAMLD1, MAPK3, MAPKAPK3, MBLAC2, MED25, MICOS13, MLF2, MOCOS, MRPL22, MRPL24, MRPL37, MRPL43, MRPL45, MRPL47, MRPL48, MRPL53, MRPS15, MRPS16, MRPS25, MRPS31, MRPS6, MSH6, MT-CO2, MTCH2, MTCL2, MTERF3, MYCBP, NAGK, NAP1L1, NARS1, NCKAP1, NDUFS1, NFIX, NFS1, NHSL1, NOP16, NUDT16, NUP188, OAS3, OTUD4, P4HB, PANK2, PARP4, PARP9, PDP1, PELO, PES1, PFDN6, PFN1, PHF14, PHF5A, PHGDH, PHLDB1, PIK3C2A, PIK3C2B, PLCG1, PLEKHA5, PLOD2, PML, PMPCB, POLR2H, POLR2L, PPFIBP1, PPME1, PPP2R1A, PRDX3, PRKAA1, PRKCA, PRKCSH, PRPF31, PSMC1, PSMC4, PSMC6, PTCD3, PTPRK, QPCT, RAB7A, RAN, RAPH1, RASAL2, RBM22, RC3H1, RCC1, RCN2, RFC4, RIPK1, RNF213, RNH1, RNPS1, RPA2, RPL11, RPS6KA3, RPUSD4, RRM1, S100A10, S100A11, SACS, SAV1, SCAF11, SCAMP3, SDHB, SFXN3, SHROOM3, SLC25A22, SLX9, SMC4, SMG5, SMG6, SMU1, SNRPG, SNX27, SYMPK, SYNM, TALDO1, TECR, TFRC, THEM6, TIMM13, TK1, TMCO1, TOE1, TOP3A, TP53BP2, TPT1, TRAP1, TRIP12, TRMT112, TRMT1L, TRMT2A, TTLL12, TUBA1C, TUBB3, TUBGCP2, TUBGCP3, TUT4, U2AF2, UBA1, UBA52, UBAP2L, UGDH, UNK, UPF3B, UQCRQ, USP54, VDAC1, VPS35, WDR1, WDR4, WWOX, XIAP, XPO1, YME1L1, YTHDC2, ZC3H18, ZMIZ2, ZNF106, ZNFX1, ZYG11B
Column: 41392_2020_136_MOESM8_ESM.xlsx-Sheet1-Gene_names
Caption: were washed, eluted and assessed by MS. After analyzing the MS data (Supplementary Table **7**)  Table S7

Genes (126): ACSL5, ADAMTS2, ALCAM, ASCC3, ATXN10, BCAR3, BDNF, CAP2, CBX5, CCDC15, CD274, CHST11, CLSTN2, COL12A1, COMMD8, CRIM1, CWC25, CXCL8, CYFIP2, DENND1A, DNAH5, DNAJC8, DNMBP, DUSP5, E2F7, EIF2S1, ELOVL6, ENC1, EPB41L4B, FAM107B, FGF1, GATA3, GLIS3, GRPR, HNMT, HSPA13, HSPA5, IL6ST, KLF7, LASP1, LIFR, LIPH, LRRC8B, MALT1, MAN1A1, MAPK13, MTF2, MYCBP2, MYCT1, NANP, NEGR1, NEK7, NR1D2, NR2F2, NRXN3, NTN4, NUP58, PAFAH2, PEX19, PHEX, PIBF1, PIH1D2, PINK1, PLAC1, PLAG1, PLCXD3, PLEKHA2, PM20D2, PPP4R3A, PRKAB2, PRMT6, PRSS54, PSG1, PSMA5, PTPN4, RAB27B, RABL3, RADX, RBAK, RBM43, RNF169, ROBO4, RPRD1A, RRAS2, SEMA5A, SGMS2, SLC2A10, SLC7A11, SOCS6, SORCS3, SPA17, SPCS2, SRGN, SSR3, STC1, TAOK3, TBX3, TFPI, THAP2, TMEM192, TMPRSS15, TNFSF4, TOGARAM1, TRPC6, TXK, USH2A, USP10, VEGFC, WWC3, XDH, ZBTB38, ZFP90, ZFYVE26, ZNF182, ZNF283, ZNF300, ZNF37A, ZNF418, ZNF419, ZNF451, ZNF493, ZNF562, ZNF585A, ZNF662, ZNF770, ZNF780A
Column: 41392_2020_136_MOESM6_ESM.xlsx-hsa-miR-513b-5p_expressed_targe-Gene_name
Caption: from the miRNAs GeneChip experiments (Supplementary Table 4) that were performed on the same MDA-MB43**5**  Table S5

Genes (50): ALDH6A1, AOC3, APOL6, BEND6, CCDC148, CLEC2B, CRIM1, CTHRC1, DDAH1, DIO2, DNAJC8, DOCK2, DOCK9, F2RL1, FBXL5, FGD6, FYN, GAD1, GLIS3, HNMT, LASP1, LIFR, MLKL, MYPN, NEGR1, NEURL1B, NR1D2, OLR1, PDLIM1, PLCXD3, POF1B, PRKAB2, PTPRF, RNF128, SARM1, SEMA5A, SERINC2, SERPINB8, SH3BP4, SLC2A10, SLC31A1, SLC7A11, SOCS6, STAC, SUPT16H, TAOK3, THRB, WLS, ZFX, ZNF451
Column: 41392_2020_136_MOESM6_ESM.xlsx-hsa-miR-509-3p_expressed_target-Gene_name
Caption: from the miRNAs GeneChip experiments (Supplementary Table 4) that were performed on the same MDA-MB43**5**  Table S5

Genes (62): AACS, ADAMTS18, ADAMTS6, ATAD5, BMPER, CBX5, CCDC148, CCDC80, CDK5RAP1, CHAC1, CLDN1, COG3, CTH, DRAM1, DUSP9, ELL2, ELOVL6, EPB41L4B, FAM171A1, FGD6, FGF2, FKBP1B, GALNT2, IL7R, KLF7, LCA5, MAP7D3, NANOS1, NEURL1B, NMNAT2, NTNG2, NUDT11, PAM, PHEX, PLAG1, PLCXD3, PLEKHA6, PLEKHA7, PRDM4, PRKAB2, PTPN4, RNF41, SEL1L3, SH3BP4, SHANK2, SIRT4, SLC31A1, SOCS6, SPTLC3, TBC1D8B, TESMIN, THRB, TLR4, TMEM139, TMPRSS15, TSPAN5, USH2A, WDR36, WNT5A, WWC3, XDH, ZW10
Column: 41392_2020_136_MOESM6_ESM.xlsx-hsa-miR-503-5p_expressed_target-Gene_name
Caption: from the miRNAs GeneChip experiments (Supplementary Table 4) that were performed on the same MDA-MB43**5**  Table S5

Genes (10): DUSP6, EPHA3, MDFIC, MINAR1, MYO5A, NFATC2, PRTG, SLC35F1, SOX2, TIMP3
Column: 41392_2020_136_MOESM6_ESM.xlsx-hsa-miR-450a-5p_expressed_targe-Gene_name
Caption: from the miRNAs GeneChip experiments (Supplementary Table 4) that were performed on the same MDA-MB43**5**  Table S5

Genes (77): ADAMTS2, ALDH6A1, AOC3, ARHGAP29, CBX5, CDH1, CHST7, CLDN11, CLIC4, COG3, COL12A1, COL5A1, DIAPH3, DOCK9, DUSP5, DYRK2, E2F7, ELOVL6, EPB41L4B, FAT3, FGD6, FGF1, FKTN, HAS3, HNMT, IFIT2, IL15, IL6ST, IPO5, ITPRID2, KLF5, LIPH, LRRC8B, LRRC8D, MAN1A1, MAP1B, MPDZ, MPP7, MTF2, MYCBP2, NEGR1, NEK7, NFAT5, NFYB, PALLD, PAQR7, PCOLCE2, PDZD2, PLCXD3, PLPP3, PRKAB2, PRR9, PTPN4, RBAK, RGS17, SDC2, SEL1L3, SEMA5A, SFMBT2, SGPP1, SH3BP4, SLC7A11, SNAPC1, SOCS6, SRD5A3, SSR3, SUSD1, TBC1D8B, TBL1X, TBX3, TFPI, WNT5A, ZNF331, ZNF451, ZNF470, ZNF562, ZRANB1
Column: 41392_2020_136_MOESM6_ESM.xlsx-hsa-miR-363-3p_expressed_target-Gene_name
Caption: from the miRNAs GeneChip experiments (Supplementary Table 4) that were performed on the same MDA-MB43**5**  Table S5

Genes (69): ADAMTS6, ANKRD13A, AOC3, AQP3, ASCC3, BEX4, CBX5, CCDC69, CDH1, CNST, COL13A1, DENND1A, DUSP8, ELOVL6, EPHA4, GDPD1, GJC1, HSPA13, HSPA5, IL6ST, IL7R, INSIG2, LASP1, LCA5, LIFR, MANEA, MAP7D2, MGAM, MTF2, NANOS1, NANP, NR2F2, NRBF2, NTN4, PAM, PLAG1, PLCXD3, PLRG1, PM20D2, POF1B, PRKAB2, PTPRC, RAB11FIP2, RAB27B, RABL3, RADX, RBMS2, SATB1, SH3BP4, SH3BP5L, SLC7A11, SMG1, SOCS6, SP6, SPCS2, ST6GALNAC3, STC2, TBL1X, TGFBI, THRB, THSD7B, TNFSF4, TSPAN5, USH2A, WASF2, ZFP90, ZFR, ZFX, ZFYVE26
Column: 41392_2020_136_MOESM6_ESM.xlsx-hsa-miR-362-3p_expressed_target-Gene_name
Caption: from the miRNAs GeneChip experiments (Supplementary Table 4) that were performed on the same MDA-MB43**5**  Table S5

Genes (93): ABLIM3, ACAD8, ADAMTS2, ADAP1, ADGRL2, ALCAM, ANTXR2, APOL6, BMPER, C6orf141, CASP1, CCDC69, CD274, COG3, COL5A1, CRIM1, CWC25, DGKD, DOCK2, DUSP5, DYDC2, DYRK2, ELL2, ELOVL6, FAM171A1, FGF1, FKTN, FOXF2, HAS3, IFIT2, KLF7, KLRG1, LAMC2, MAP1LC3C, MAPK13, MED10, METTL1, MGAM, MPP3, MRPL32, NALF1, NEGR1, NEURL1B, NFYB, NLRP1, NMNAT2, NRBF2, NUAK1, PAFAH2, PAM, PATE2, PDE2A, PHEX, PIGM, PINK1, PLCXD3, PRKAB2, PTPN4, PTPRH, QSOX1, RAB11FIP2, RNF128, RPL31, SARM1, SEMA5A, SH2D5, SLC31A1, SLC7A11, SORCS3, SPCS2, SSR3, STC1, TBL1X, THAP2, TMEM42, TNFSF4, TNIP1, TRPV1, TSPAN14, TSPAN5, WDR36, WNT5A, WWC3, ZFX, ZNF136, ZNF182, ZNF343, ZNF37A, ZNF514, ZNF559, ZNF569, ZNF792, ZRANB1
Column: 41392_2020_136_MOESM6_ESM.xlsx-hsa-miR-188-3p_expressed_target-Gene_name
Caption: from the miRNAs GeneChip experiments (Supplementary Table 4) that were performed on the same MDA-MB43**5**  Table S5

Genes (88): ABI2, ABLIM3, ADAMTS18, ADAMTS6, ANKRD29, AOC3, APOL6, ARHGAP26, BBS10, BMPER, BRCA2, C7orf57, CBX5, CDH1, CUL4B, CYP27B1, DGKD, DIO2, ELL2, EPB41L4B, ERRFI1, ETS2, FAM171A1, FBXL5, FYN, GAD1, GCNT1, GJC1, GLIS3, GNG12, HAS3, HSPB8, IFIT3, KBTBD3, KLF7, KRTAP1-5, LASP1, LRRC8B, LRRC8E, MALT1, MAP1B, MAP9, NFAT5, NR2F2, NUAK1, PDLIM1, PDZD2, PEX19, PM20D2, PMAIP1, PRKAB2, PRMT6, PRR9, RABL3, RALGPS2, RNF169, SAMD9L, SFMBT2, SH3BP5L, SHANK2, SLC19A3, SLC1A5, SLC2A10, SLC31A1, SSR3, STC1, TANC2, TBL1X, THRB, TOX, TSPAN14, TSPAN5, WASF2, WDR36, WNT5A, WWC3, XDH, ZC3H14, ZFX, ZNF253, ZNF257, ZNF331, ZNF37A, ZNF418, ZNF451, ZNF493, ZNF506, ZNF662
Column: 41392_2020_136_MOESM6_ESM.xlsx-hsa-miR-146a-5p_expressed_targe-Gene_name
Caption: from the miRNAs GeneChip experiments (Supplementary Table 4) that were performed on the same MDA-MB43**5**  Table S5

Genes (175): ABHD5, ABI2, AKTIP, ALDH1L2, ALDH9A1, AMPD3, ANKRD29, ANTXR2, AP2B1, APOLD1, ARHGAP26, ATF7IP2, ATP7B, BORCS7, BPNT1, C15orf40, CBX5, CCDC141, CCDC69, CD274, CDC40, CDH1, CFLAR, CHURC1, CLIC4, CMKLR2, COG3, COPA, CRIM1, CXCL8, CYTIP, DAP3, DDAH1, DOP1B, DPF3, DRAM1, DUSP8, EIF2S1, ELAPOR1, ELL2, EPB41L4B, EPHA4, F2RL1, F3, FAT3, FBXL5, FGD6, FGF2, FKTN, FRMD6, FYN, GAD1, GBP1, GBP3, GDPD1, GJA1, GJC1, GLIS3, GPR176, HNMT, HSPA5, IFIT3, IL27RA, IL6ST, INHBE, IPO5, ITPRID2, JAK1, KCTD4, KRT81, LASP1, LIAS, LIMA1, LIPH, LRRC8B, MAP7D2, MAP9, MED18, MEST, MMP3, MPDZ, MPP7, MYCT1, MYO1F, MYPN, NANOS1, NEURL1B, NFAT5, NFYB, NMNAT1, NTN4, NUAK1, NUP58, OTUD4, PAFAH2, PALLD, PAM, PATE2, PDRG1, PEX19, PHEX, PIGM, PLAG1, PLCXD3, PLEKHA2, PLIN3, PNPLA3, PREX1, PRKAB2, PSG3, PTPN4, RAB27B, RBAK, RBM43, RBMS2, REL, RGMB, RND3, RNF128, RRAS2, SAMD9L, SDC2, SEMA5A, SESN2, SGMS1, SH2D5, SHANK2, SINHCAF, SLAIN2, SLC31A1, SLC4A7, SLC7A11, SOCS6, SSR3, ST6GALNAC3, STAC, STC1, SUSD1, SYBU, SYNE1, TANC2, TAOK3, TBC1D2, TBC1D8B, TBL1X, TBX3, THAP2, TMEM192, TMEM217, TMEM40, TNFRSF17, TSPAN14, TTN, UNC5CL, VLDLR, WASF2, WDR36, WNT5A, XDH, ZBTB38, ZC3H14, ZFP90, ZFYVE26, ZNF134, ZNF136, ZNF23, ZNF470, ZNF561, ZNF566, ZNF662, ZNF780A, ZNF791, ZNF84, ZRANB1, ZSWIM3
Column: 41392_2020_136_MOESM6_ESM.xlsx-hsa-miR-106b-5p_expressed_targe-Gene_name
Caption: from the miRNAs GeneChip experiments (Supplementary Table 4) that were performed on the same MDA-MB43**5**  Table S5

Genes (75): ABCB9, ABHD2, ACADSB, ADGRA2, AHR, ARHGEF37, ARRDC4, CCNJL, CD96, CHST6, CPM, CRACD, DAND5, DMD, DNM3, EDNRB, ERG, F8, FAM174B, GPM6B, HDAC4, HDAC9, HES6, IGSF11, IL12RB2, IL1RAP, JAM3, KCNE4, KIF13B, KIF6, LONRF2, LRP4, MACIR, MAF, MAGI2, MBNL3, MCM2, MELTF, MINAR1, MOCS1, MYO5A, MYO5C, NES, NFATC2, NPAS2, PABIR1, PAG1, PLLP, PRICKLE2, PRTG, RAB6B, RETREG1, RGS4, RNF144A, SDC3, SGCD, SH3TC2, SHC4, SLC1A4, SLC48A1, SLC6A15, STK32B, TBXA2R, TGFBR3, TMEM109, TMEM138, TMOD2, TNFRSF19, TP53INP2, TRAK2, TXNDC16, UCN2, VAV3, XYLT1, ZMAT3
Column: 41392_2020_136_MOESM6_ESM.xlsx-hsa-miR-31-5p_expressed_targets-Gene_name
Caption: from the miRNAs GeneChip experiments (Supplementary Table 4) that were performed on the same MDA-MB43**5**  Table S5

Genes (80): ABLIM3, ADAMTS18, ADAMTS6, ALCAM, AQP3, BEND6, CBX5, CCDC69, CDH1, CFAP58, COG3, CRIM1, CTPS2, DNAJC8, DRAM1, DUSP5, DUSP8, ELL2, ELOVL1, ENC1, EZR, F3, FBP1, FCHSD2, FGD6, FGF1, FKTN, GBP1, GDPD1, GLRB, GPR176, HNMT, KLF7, MAP1B, MMP3, MORC2, NFAT5, NMNAT2, NUAK1, OLR1, OSMR, PCID2, PCK2, PDGFC, PDZD2, PLAG1, PLCXD3, PLRG1, POSTN, PRKAB2, PRMT6, RAB11FIP2, RGS7, SATB1, SEL1L3, SEMA5A, SH3BP4, SLC12A8, SLC7A11, SMG1, SORCS3, TAOK3, TBL1X, TESMIN, THRB, TNFSF4, TRPC4, TXK, USH2A, WASF2, ZFYVE26, ZNF343, ZNF451, ZNF470, ZNF493, ZNF619, ZNF662, ZNF84, ZNF91, ZRANB1
Column: 41392_2020_136_MOESM6_ESM.xlsx-hsa-miR-18b-5p_expressed_target-Gene_name
Caption: from the miRNAs GeneChip experiments (Supplementary Table 4) that were performed on the same MDA-MB43**5**  Table S5

Genes (129): ADAMTS18, ADAMTS6, ALCAM, ANKRD13A, AOX1, AP1S3, APOL6, BMPER, CALB2, CBX5, CDC40, CDH1, CFAP58, CHST4, CLIC4, CNST, COG3, COL12A1, COL5A1, CRIM1, CTHRC1, DENND1A, DIO2, DNAJC8, DOCK9, DPF3, DUSP8, DYRK2, EEIG2, ELOVL6, ENC1, EPB41L4B, ERRFI1, EVI2A, FAM107B, FGD6, FKTN, FLNB, FOXF2, FRMD6, FUT1, FUT8, GAD1, GCH1, GJC1, GLIS3, GNG12, GPR176, H2BC12, HAPLN1, HRH1, HSPA13, IFIT2, INSIG2, KLF5, KLF7, LAMC2, LASP1, LIFR, LMCD1, MAP1B, MGST1, MLLT3, MMP1, MPDZ, MPP3, MRPL32, MTF2, MYPN, NANP, NEGR1, NEK7, NUAK1, OPN3, PDGFC, PHLDB2, PIGM, PLAG1, PLEKHA2, PLEKHA6, PLEKHA7, PLK2, PPP4R3A, PTER, PTPRH, RAB27B, RBAK, RBMS3, RNF128, RNF169, RXFP2, SAMD9, SATB1, SDC2, SEL1L3, SEMA5A, SERPINB8, SFMBT2, SGMS1, SGMS2, SH3BP4, SHANK2, SLC19A3, SMURF2, SRGN, SSR3, ST6GALNAC3, STAC, STAT4, STC1, TANC2, TBL1X, TFF2, TGFBI, THAP2, THRB, TINAGL1, TMPRSS15, TOGARAM1, TXK, WASF2, ZBTB38, ZC3H14, ZDHHC11, ZNF37A, ZNF561, ZNF615, ZNF662, ZRANB1
Column: 41392_2020_136_MOESM6_ESM.xlsx-hsa-miR-9-5p_expressed_targets-Gene_name
Caption: from the miRNAs GeneChip experiments (Supplementary Table 4) that were performed on the same MDA-MB43**5**  Table S5

Genes (76): ADAMTS6, ADRB2, ALDH1L2, ALKBH1, APPL2, ARG2, ARHGAP26, ATP7B, BCCIP, BRCA2, CBX5, CCDC141, CDH1, CFLAR, CLDN1, CLIC4, CLSTN2, CTHRC1, CTPS2, CXCL8, DIAPH3, ELL2, EPHA2, EPHA4, ERCC6, FGD6, FKTN, GALNT2, GDPD1, GJC1, GLIS3, HBEGF, HSPA5, LASP1, LIPH, LRRC8B, MAP7D2, MEST, MMP1, MYO1F, NMNAT2, NR1D2, NTN4, OLR1, OSMR, PAFAH2, PLCXD3, PLEKHA6, PM20D2, PRKAB2, PRMT6, PTPN4, RAB11FIP2, RAB27B, RBMS2, ROBO4, SAMD9L, SLC19A3, SLC31A1, SLC4A7, SLC9A9, SRD5A3, SRGN, STARD4, THAP2, THRB, TMEM192, UFM1, ZCCHC9, ZFYVE26, ZNF343, ZNF451, ZNF566, ZNF623, ZNF662, ZNF792
Column: 41392_2020_136_MOESM6_ESM.xlsx-hsa-let-7i-5p_expressed_targets-Gene_name
Caption: from the miRNAs GeneChip experiments (Supplementary Table 4) that were performed on the same MDA-MB43**5**  Table S5

Genes (73): ADRB2, ALDH1L2, ALKBH1, APPL2, ARG2, ARHGAP26, ATP7B, BCCIP, CBX5, CCDC141, CDH1, CFLAR, CLDN1, CLIC4, CTHRC1, CTPS2, CXCL8, DIAPH3, ELL2, EPHA2, EPHA4, ERCC6, FGD6, FKTN, GAD1, GALNT2, GDPD1, GJC1, HBEGF, HSPA5, LIPH, LRRC8B, MAP7D2, MMP1, MYO1F, NMNAT2, NTN4, OLR1, OSMR, PAFAH2, PDE2A, PLCB4, PLCXD3, PLEKHA6, PM20D2, PNPLA3, PRKAB2, PTPN4, RAB11FIP2, RAB27B, RBMS2, ROBO4, SAMD9L, SLC19A3, SLC31A1, SLC4A7, SLC7A11, SLC9A9, SRD5A3, SRGN, STARD4, THAP2, THRB, TMEM192, UFM1, ZCCHC9, ZFYVE26, ZNF343, ZNF451, ZNF566, ZNF623, ZNF662, ZNF792
Column: 41392_2020_136_MOESM6_ESM.xlsx-hsa-let-7f-5p_expressed_targets-Gene_name
Caption: from the miRNAs GeneChip experiments (Supplementary Table 4) that were performed on the same MDA-MB43**5**  Table S5

Genes (918): ABCA8, ABCB5, ABCB9, ABCG1, ABHD2, ABHD5, ACADSB, ACKR3, ACSL5, ACTL8, ADAMTS18, ADAMTS2, ADAMTS6, ADARB1, ADGRE1, AGAP3, AHNAK, AIG1, AJUBA, AK5, AKAP14, AKAP6, ALCAM, ALDH1A1, ALDH1L2, ALDH6A1, ALDH8A1, ALPK2, AMPD3, ANKRD1, ANKRD13A, ANKRD28, ANKRD29, ANKRD55, ANO2, ANTXR2, ANXA13, AOX1, AP1S2, AP4S1, APCDD1L, APOC1, APOD, APOL6, AQP3, ARG2, ARHGAP15, ARHGAP24, ARHGAP26, ARHGAP29, ARHGAP5, ARHGDIB, ARHGEF28, ARHGEF3, ARHGEF37, ARHGEF6, ARL14, ARMC9, ARNT2, ARRDC4, ARSL, ASAH1, ASNS, ASPA, ATF1, ATF3, ATP6V0D2, ATP6V1G3, ATP8B1, ATRNL1, AUTS2, B3GALT2, B3GNT7, BAG2, BAGE, BAIAP2, BAMBI, BCAP29, BCAS4, BCHE, BCL2, BDNF, BEND7, BEST3, BEX4, BGN, BLZF1, BMP5, BNC2, BPNT1, BPTF, BRAF, C10orf67, C10orf90, C11orf58, C12orf76, C19orf33, C1orf94, C2CD3, C5orf47, C5orf58, C6orf141, C7orf57, CABLES1, CACHD1, CADM1, CADPS2, CALB2, CAMK1G, CAPG, CAPN3, CAPSL, CARD16, CASP1, CASP4, CASZ1, CATSPER1, CBFB, CCDC136, CCDC141, CCDC148, CCDC15, CCDC30, CCDC69, CCDC80, CCL2, CCN6, CCND2, CCNK, CCRL2, CD200, CD274, CD33, CD47, CD83, CD96, CDA, CDC27, CDC42BPA, CDH1, CDH19, CDK12, CDK6, CDON, CDRT4, CEACAM1, CFAP299, CFAP58, CFAP95, CFB, CFLAR, CGA, CGN, CHAC1, CHRM3, CHST11, CHST4, CHST6, CITED1, CITED2, CLCN5, CLDN1, CLDN11, CLDN23, CLEC2B, CLEC2D, CLIC4, CMKLR2, CMTM8, CNIH3, CNKSR2, CNTNAP3, COL12A1, COL13A1, COL1A2, COL27A1, COL4A6, COL5A1, COL6A1, COLGALT2, COPA, CPA3, CPB2, CPM, CPQ, CPS1, CRACD, CRACR2A, CRADD, CREB3L1, CRYAB, CRYM, CSGALNACT1, CST7, CTH, CTHRC1, CTNNA1, CTNNA2, CTSH, CTTNBP2, CWC25, CXCL8, CXXC5, CYP27A1, CYP2R1, CYTIP, DAAM2, DAB2IP, DACT1, DAW1, DCT, DDIT3, DDX24, DENND2A, DEPTOR, DGKA, DGKH, DIAPH3, DIO2, DIPK1B, DMD, DNAH5, DNAJA4, DNAJB4, DNM3, DOCK2, DOCK9, DPF3, DSG2, DST, DUSP15, DUSP5, DUSP8, DYDC2, DYNC1H1, DYNC1I1, DYNC1LI2, DYRK2, E2F7, EBF1, ECM1, ECM2, EDIL3, EEPD1, EFR3B, EID3, EIF3B, EIF3F, EIF4A1, ELAPOR1, ELAVL2, ELFN2, ELL2, EML1, EN2, ENC1, ENDOD1, ENPP2, ENTHD1, ENTREP1, EPB41L4A, EPB41L4B, EPHA2, EPHA3, EPHA4, EPHB2, EPPK1, EPRS1, ERBB3, ERG, ERICH1, ESR1, ESRP1, ETS2, EVI5, EXT1, F2R, F2RL1, F2RL2, FABP5, FABP6, FABP7, FAM107B, FAM167B, FAM20C, FAM222A, FAM24B, FAM81A, FAM89A, FAP, FARSB, FAT3, FAXC, FAXDC2, FBLIM1, FBXO32, FCGR2A, FEZ1, FGD4, FGD6, FGF1, FHDC1, FHOD3, FLNB, FLRT3, FOLR3, FOS, FRMD3, FRMD4A, FST, FUBP3, FUT1, FUT8, FYN, GAB2, GADD45A, GAL3ST4, GALNT3, GAREM1, GAS1, GASK1B, GATA3, GBA3, GBP1, GBP3, GCOM1, GDPD1, GEM, GJA1, GJB1, GLB1L3, GLIPR1, GNAZ, GNB4, GNG12, GNG2, GNG7, GNPTAB, GOSR2, GPAT4, GPM6B, GPR3, GPR39, GPRC5B, GREB1, GRIK2, GSTM3, GXYLT2, GYG2, HAPLN1, HAS3, HBE1, HBEGF, HDAC4, HDGFL3, HEATR1, HES1, HEY2, HLA-DQA1, HMCN1, HMGN5, HNRNPH1, HSD11B1, HSPA5, HSPB8, HTN1, HTR7, HYI, ID4, IFT27, IFT43, IFT57, IFT81, IGF2BP3, IGSF11, IGSF3, IKZF2, IL12RB2, IL13RA2, IL15, IL17RD, IL18, IL1RAP, IL1RN, IL21R, IL27RA, IL32, IL6ST, IL7R, INHBE, INO80C, IQGAP1, IRF4, ITGB8, ITGBL1, ITIH5, ITM2A, JAK1, JAM3, JPH1, KANK1, KAZN, KCNE4, KCNJ2, KCNJ4, KCNU1, KCTD4, KIF3C, KIF6, KLF7, KLRC3, KRT18, KRT33A, KRT33B, KRT34, KRT8, KRT81, KRT86, KRTAP1-5, KRTAP4-9, KSR2, LAMA4, LAMB3, LAMC2, LARGE1, LCA5, LDB2, LEKR1, LIAS, LIG1, LIMA1, LIMCH1, LINGO2, LIPA, LMO7, LPCAT2, LPL, LRP12, LRP4, LUM, LURAP1L, LUZP1, LUZP4, LYPD1, LYPD6B, LZTS1, MAF, MAGEC1, MAML2, MAN1A1, MANEA, MANSC1, MAP1B, MAP1LC3C, MAP2K6, MAP3K7CL, MAP7D3, MAPK13, MARCKSL1, MAST4, MAT1A, MB, MB21D2, MCC, MCOLN3, MDFIC, MEAK7, MECOM, MEF2C, MEGF10, MELTF, MET, MFAP3L, MFSD12, MGAM, MGP, MIA, MITF, MKLN1, MLH3, MLLT3, MMP1, MMP12, MMP2, MMP3, MMP8, MOCOS, MOCS1, MORC1, MPP7, MSX2, MTDH, MTHFD2L, MYC, MYCT1, MYEF2, MYH2, MYLK, MYO10, MYO5A, MYO5C, MYPN, N4BP2L2, NABP1, NALCN, NALF1, NANOS1, NCALD, NCAM1, NECAB1, NEGR1, NES, NF1, NFATC2, NINJ1, NLGN1, NLRP1, NMNAT1, NMNAT2, NPAS2, NPDC1, NR0B1, NR1D2, NR2F2, NRP2, NRXN3, NTN4, NTRK2, NTRK3, NUAK1, NUCKS1, NUDT7, NUTF2, NXPE3, ODAD2, OGFRL1, OLIG1, OLR1, OMG, OPN3, OR51B4, OR7A5, OSBP2, OTUD4, PABIR1, PAG1, PAGE4, PALLD, PAPPA2, PARD6G, PAWR, PCDH18, PCDHB13, PCDHB4, PCDHB5, PCDHB6, PCLO, PDE1C, PDGFC, PDLIM1, PDZD2, PDZRN3, PEG10, PGBD3, PHKB, PHLDB2, PHYKPL, PITPNM2, PITPNM3, PLA2G6, PLAC1, PLAG1, PLCB1, PLCB4, PLCXD3, PLEKHB1, PLEKHF2, PLEKHH2, PLLP, PLP1, PLPP3, PLSCR1, PLXDC2, PLXNA1, PM20D2, PMAIP1, PMEPA1, PNKD, PNLIPRP3, PNPLA3, PODXL, POF1B, POLH, POLR2F, POLRMT, POSTN, POU3F2, PPARD, PPARG, PPM1E, PPME1, PPP1R14C, PPP4R3A, PRKAR2B, PRKCE, PRKD1, PROM1, PRR14L, PRR5, PRRG4, PRRX1, PRSS33, PRTG, PSG1, PSG2, PSG3, PSG4, PSG5, PSG6, PSG9, PTER, PTPRC, PTPRF, PVR, PXK, QPCT, RAB27B, RAB6B, RABL3, RADX, RASGRP3, RASSF2, RBFOX2, RBM26, RBMS2, RBMS3, RCAN3, RELN, REPS1, RETREG1, RFTN2, RGMB, RGS17, RGS2, RGS4, RGS5, RGS7, RHBDD1, RHOJ, RNF125, RNF144A, RNF144B, RNF150, RNF175, ROBO4, ROPN1, ROPN1B, RORA, RPH3AL, RPRD1A, RRAGD, RRAS2, RRM1, RTP4, RUBCNL, RUSC2, S100A1, S100A4, S100B, S1PR2, SAMD9, SAMD9L, SAR1B, SATB1, SCG5, SCRG1, SDC3, SECTM1, SEL1L3, SEMA3A, SEMA3E, SEMA4D, SEMA5A, SEMA6B, SERINC5, SERPINB2, SERPINB7, SERPINB8, SERPINE1, SERPINE2, SESN2, SETBP1, SFMBT2, SFRP1, SFXN3, SGCD, SGCE, SH2D4A, SHANK2, SHC4, SHISA2, SHISAL1, SHOC1, SIGIRR, SIGLEC15, SIPA1L2, SIRPB1, SIRPG, SKIC8, SLAIN2, SLAMF7, SLC11A2, SLC14A1, SLC16A10, SLC1A3, SLC1A4, SLC25A10, SLC25A21, SLC25A42, SLC26A4, SLC27A1, SLC31A1, SLC35F1, SLC37A2, SLC44A1, SLC49A4, SLC4A7, SLC5A3, SLC7A11, SLC7A7, SLC9A9, SLCO4A1, SLITRK6, SMAD4, SMAGP, SMG1, SMURF2, SMYD3, SNAI2, SNAPC1, SNCA, SNTB1, SOCS2, SORBS1, SORBS2, SORCS3, SOX10, SOX2, SOX4, SOX6, SP100, SP6, SPATA4, SPATS1, SPESP1, SPOCD1, SPOP, SPRY1, SPTLC3, SPX, SRD5A3, SRGN, SRPX, SRR, SSH1, SSTR1, ST18, ST3GAL4, ST3GAL6, ST6GAL1, ST6GALNAC2, ST6GALNAC3, ST8SIA1, ST8SIA4, STAC, STAT4, STC1, STC2, STEAP1, STK32A, STMN1, STXBP6, STYK1, SUGCT, SUPT16H, SYNDIG1, SYNE1, SYTL5, TACC1, TAFA2, TAGLN, TANK, TAOK3, TBC1D16, TBC1D8B, TBL1X, TBX2, TBX3, TBXA2R, TENM2, TFPI, TGFA, TGFBR3, THAP2, THRAP3, THSD4, THSD7B, TIMM8A, TIMP2, TIMP3, TINCR, TIPRL, TLK1, TLR4, TM4SF1, TM4SF18, TMCC2, TMED5, TMEM126B, TMEM139, TMEM168, TMEM171, TMEM185B, TMEM260, TMEM40, TMEM45A, TMEM52B, TMEM67, TMEM86A, TMOD2, TMPRSS15, TMPRSS3, TMPRSS5, TMTC1, TMX4, TNFRSF19, TNFSF4, TNS1, TNS3, TOX, TOX2, TPST1, TPTE, TRA2A, TRIB2, TRIM11, TRIM29, TRIM37, TRIM47, TRIM9, TRPC4, TRPM1, TRPM8, TSPAN33, TSPAN5, TTN, TUBE1, TWIST1, TXK, UCK1, UFM1, UGGT2, UNC13C, UQCC1, VAV3, VEPH1, VEZT, VLDLR, WARS1, WASF2, WDR19, WDR72, WWC3, WWOX, XDH, XYLT1, YIF1B, ZBED6, ZBTB20, ZBTB38, ZC3HAV1L, ZCCHC24, ZDHHC11, ZDHHC21, ZFP28, ZFP30, ZFP82, ZFP90, ZFR, ZMAT3, ZNF182, ZNF23, ZNF281, ZNF292, ZNF362, ZNF385D, ZNF404, ZNF418, ZNF419, ZNF420, ZNF426, ZNF432, ZNF493, ZNF551, ZNF566, ZNF568, ZNF569, ZNF570, ZNF571, ZNF573, ZNF585A, ZNF623, ZNF662, ZNF678, ZNF738, ZNF789, ZNF814, ZNF883
Column: 41392_2020_136_MOESM2_ESM.xlsx-mRNA_profiling-Gene_Symbol
Caption: several cancers, and such changes are correlated with poor prognosis, including in BLBC and TNBC.3**1**  Table S1

Paper: PMC7162874
